Source: Rummagene, which extracts columns of genes from supplementary tables. Genes are given as human symbols even where the study used another organism, and not in the table's order.

Genes (6): FANCC NUSAP1 RLF RREB1 TK1 WFS1
Column: v1.xml-Table_2-Genes

Paper: PMC4618038
